Source: Rummagene, which extracts columns of genes from supplementary tables. Genes are given as human symbols even where the study used another organism, and not in the table's order.

Genes (909): ABLIM1 ABLIM2 ABLIM3 ABTB3 ACAA2 ACER2 ACOT7 ACSF3 ACTL9 ACTRT2 ACVR1 ADAMTS14 ADAMTS2 ADAMTS8 ADAMTSL2 ADAP1 ADCY10 ADGRF1 ADGRF5 ADPRHL1 ADRA2C ADRB1 ADRM1 AFF1 AGAP1 AGAP3 AGTR1 AGXT AHNAK2 AHSP AIRIM AKAP1 AKAP13 AKAP6 AKR1C2 ALDH1L1 ALDH9A1 ALG10B ALOX5 ALOX5AP ALPI ALPL AMN ANKRD46 ANPEP AP1B1 AP2A2 APBA2 APOL4 APOL6 AQP12A AREG ARHGAP45 ARHGAP8 ARHGEF10 ARHGEF7 ARID1B ARK2N ARRB2 ARVCF ASAP2 ASB1 ASIC4 ASNS ATAD3B ATP1A4 ATP6V0C ATXN2L AUH AXIN2 B3GNT7 B4GALNT3 BAIAP2 BANP BATF3 BCKDHA BCL2 BCL2A1 BCO1 BDH1 BEGAIN BEND7 BID BIN1 BKGD BMPR2 BOC BPTF BRSK2 BTNL8 C11orf91 C11orf96 C12orf56 C1QTNF1 C1QTNF6 C1QTNF8 C1orf159 C2CD4A C3orf70 C6orf118 C6orf52 CACNG3 CAMK1D CAMKK2 CAND1 CAP2 CAPN8 CAPZB CARMIL1 CASZ1 CBFA2T3 CCDC200 CCDC68 CCDC7 CCDC92 CCL2 CCL3 CCNE1 CCR1 CCR2 CCR3 CCZ1B CD300LF CD3G CD47 CD5 CD6 CD70 CDC16 CDC25A CDC42BPA CDCA7L CDH2 CDKL4 CDRT15 CEBPA CELA2A CELSR2 CEP164 CERS3 CETP CFAP46 CFAP74 CFLAR CHCHD4 CHLSN CHMP1A CHRAC1 CHRNA1 CHRNA4 CHST15 CHST2 CHSY1 CIAO3 CIMIP1 CLCA4 CLDN16 CLDN4 CLEC3B CLPS CNOT6 CNPY1 CNTN2 CNTNAP5 COL13A1 COL23A1 COL4A1 COL6A2 COL6A3 COLEC11 COLGALT1 COQ8B CPN2 CPNE2 CPNE8 CPT1A CPXM2 CRHR2 CRIM1 CRPPA CRTC3 CRYBG2 CRYL1 CSGALNACT1 CSMD1 CSNK1E CST7 CTAGE1 CTBP1 CTBP2 CTF1 CTLA4 CTNNB1 CTR9 CUL1 CUL4A CXCL12 CXCR4 CXCR5 CYB5B CYBC1 CYBRD1 CYFIP1 CYP27C1 CYP2A6 CYP2E1 CYP4F3 CYRIA CYSLTR2 D2HGDH DAB2IP DAPL1 DCBLD1 DCTD DDX47 DDX50 DEFA1B DEFB136 DENND1C DEPTOR DERL1 DHCR24 DIP2A DIPK1A DLC1 DLX5 DNAAF11 DNAJB6 DNAJC15 DNALI1 DNASE1 DOCK4 DOCK9 DOK7 DRAM1 DRC9 DRD5 DSC1 DSG1 DTNBP1 DTX1 DTYMK DUSP16 DUSP2 DUSP6 DYNC2I1 ECE1 EDIL3 EDNRB EEF2KMT EFNA3 EFNB2 EIF4G3 EIF4H ELFN1 ELK3 ELOVL5 ENPP6 EPAS1 EPB41 EPHA8 EPHB1 EPHX2 EPS8L3 EQTN ERG ERICH1 ESR1 ESRRB ESRRG ETNPPL ETS1 ETS2 EVA1B EXD3 EXO1 EYA2 FAM107A FAM107B FAM110A FAM120AOS FAM167A FAM181B FAM184A FAM20C FAM228B FAM81A FAR2 FAT1 FBRSL1 FBXO16 FCER1G FCER2 FCGR2A FFAR2 FGD5 FGD6 FGF1 FGFR2 FGFRL1 FGGY FHL3 FIGNL1 FKBP11 FKBP1A FLCN FNDC3A FOXC1 FOXN3 FOXP1 FRAT1 FRMD1 FRMD3 FZD2 FZD4 GABRA5 GADD45B GAK GAS6 GCK GCOM1 GDE1 GEMIN4 GET4 GFI1 GGT1 GGTLC2 GLDN GLP2R GLYATL1 GLYATL3 GNA12 GNB1 GNG7 GOLGA4 GOLGA6A GOLGA6L4 GP6 GPR132 GPR26 GPR68 GPX4 GRAMD1B GRAP2 GRB10 GRIK1 GRIN3A GRK5 GRM4 GSN GSTA1 GSTM5 GSX2 GTF3A H2BC12L HAAO HAPSTR1 HBM HDAC11 HDHD3 HDHD5 HEG1 HEMK2 HFE HHIPL2 HHLA2 HLA-A HLA-B HLA-C HLA-F HMGA2 HMGCR HOXA5 HOXB6 HSF2BP HTR1F ICE1 IDH3A IDUA IFT54 IKZF1 IL10 IL17RA IL33 INHA INHBA INHBE INPP5A IQSEC1 IRF1 IRF4 IRX1 ISG20 ISLR ITGA6 ITGB1BP1 ITIH4 ITIH5 ITLN1 IYD JAK1 JMJD1C JPH3 KCNC2 KCNG2 KCNK16 KCNMB3 KCNQ1 KCNQ2 KCTD12 KDM4B KDM4C KIF25 KIF2B KIT KLF13 KLF2 KLF4 KLF6 KLHL29 KNDC1 KRT83 KRTAP10-3 KRTAP29-1 KRTAP5-1 KRTAP5-3 KRTAP5-5 LAIR1 LAMC1 LAPTM4A LAPTM5 LBH LCLAT1 LDHB LEFTY2 LGALS9 LHB LHPP LHX2 LHX6 LIG1 LILRB1 LILRB4 LIMD1 LIMS2 LMF1 LPAR3 LRCH3 LRP5 LRPAP1 LRRC14B LRRC30 LRRC32 LRRC43 LRRK1 LSM3 LSP1 LTBP1 LYST LYZL1 LYZL4 MAB21L4 MACROD2 MAD1L1 MAEA MAMSTR MAP2 MAP2K3 MAP3K7CL MAST2 MBP MC2R MCF2L MCFD2 MED10 MEIG1 MEOX1 MERTK MESP1 METRNL METTL21C MFN2 MFSD2B MGLL MICAL2 MIDN MLH1 MLKL MLLT1 MLLT10 MLX MLXIPL MMEL1 MMP17 MOB2 MPPED2 MRGPRD MRGPRX1 MRM3 MRPL14 MRPL28 MTCL1 MTDH MTF1 MTSS1 MTUS1 MUC20 MUC5AC MXD4 MYH11 MYLK MYMK MYO15B MYO7A MYOC MYOM3 MYRF MYT1L NABP1 NACAD NAXD NBPF1 NCOR2 NCR2 NDUFS6 NEDD4L NEIL3 NEK6 NEURL4 NFATC1 NFKBIA NKX2-3 NLRP3 NLRP6 NOBOX NOD2 NOS2 NPFFR1 NPHP4 NPIPA7 NR3C2 NRARP NRP2 NRXN1 NSG2 NT5DC3 NTF3 NTN1 NUBPL NUP210 NXN OCA2 OLFM3 OLIG2 OMP OPRK1 OR2AT4 OR6B3 ORC5 OSTF1 OTOP1 OTOS OXNAD1 P2RY6 P3H2 PADI2 PALM2AKAP2 PANX2 PAQR8 PARP2 PARVG PAWR PAX8 PAX9 PCARE PCBP3 PCDHA6 PCDHB13 PCMTD2 PCSK6 PDE11A PDGFA PDIA2 PDLIM4 PDLIM7 PECAM1 PEX2 PGAM5 PGBD4 PGGHG PHF21B PHGR1 PHOSPHO2-KLHL23 PIEZO1 PITRM1 PIWIL1 PKDCC PKP3 PLCG2 PLEC PLEKHG1 PLEKHG4B PLXNA1 PLXNA2 PLXNC1 PM20D1 PMVK POLE POMGNT2 POMP PPP1R14C PPP1R3G PPP2R2D PPP4R3A PRAG1 PRDM14 PRKAG2 PRKCD PRKCE PROK2 PROZ PRPF40A PRRT1B PRSS57 PRXL2B PSD3 PSG4 PSORS1C1 PTBP1 PTGR3 PTK2B PTP4A3 PTPRD PVALEF PVRIG PWWP2B PXDC1 PYHIN1 PYROXD2 QTGAL RAB3IL1 RABEP2 RAE1 RALGDS RALGPS1 RANBP9 RAP2A RAPGEF4 RAPGEF5 RASA3 RASSF2 RASSF3 RBFOX1 RBFOX3 RBPMS RCBTB1 RECQL REELD1 REV1 RFLNB RGMA RGMB RGS13 RHOU RIBC2 RIC3 RIMBP2 RIN3 RMI2 RNASE1 RNF126 RNF152 RNF20 RNF223 RNF6 RP1 RPP38 RPS6KA2 RPS6KL1 RPS9 RREB1 RRP15 RSPO1 RTN1 RTP4 S1PR4 SACS SALL2 SALL3 SAMD11 SAMD3 SAMD4A SARDH SASH1 SBK2 SCAMP1 SCFD2 SCGB3A1 SCN5A SDK1 SEC14L1 SEC14L5 SELL SELP SERPINA1 SF3A3 SFSWAP SGTA SH3PXD2A SH3PXD2B SHANK3 SHH SHISA6 SIGLEC8 SIPA1L3 SKI SLA SLAIN2 SLC12A7 SLC17A9 SLC1A7 SLC22A23 SLC22A31 SLC26A1 SLC29A4 SLC38A11 SLC39A12 SLC45A1 SLC45A4 SLC46A2 SLC49A3 SLC4A4 SLC66A1 SLC6A4 SLC75A1 SLC7A8 SLC8A1 SLC9A3 SLCO3A1 SLCO4C1 SMAD2 SMAD3 SMAD7 SMAGP SMCO1 SMIM18 SMOC2 SMOX SNX19 SNX29 SORBS2 SORCS2 SOX1 SPARCL1 SPATA2 SPATA31C2 SPINK8 SPINT2 SPON2 SQOR SRL SRRM1 SRSF4 SSH1 ST3GAL1 STARD13 STIMATE-MUSTN1 STK17A STK24 STK3 STK32C STT3B STX2 SULT1A2 SUN1 SURF6 SUSD3 SUSD6 SYCE3 SYK SYNGAP1 SYT1 SYT17 TACSTD2 TAGLN2 TBC1D14 TBCD TBX3 TCERG1L TCF7 TCP11L1 TCP11L2 TDRP TENM3 TENM4 TERT TESPA1 TEX19 TEX26 TEX29 TEX44 TEX47 TFAP2B THBS1 THEM4 THOC1 THSD7B TIAM2 TLE3 TLN2 TMEM114 TMEM119 TMEM132D TMEM132E TMEM161B TMEM175 TMEM229B TMEM235 TMEM240 TMEM44 TMEM52 TMEM72 TMEM86B TMEM87B TNFRSF11A TNFRSF8 TNFSF14 TNFSF18 TNK2 TNNI2 TPK1 TPM4 TPO TPST2 TPTE TRABD2A TRAF1 TRAPPC2L TRARG1 TREML4 TRIM2 TRIM34 TRPM4 TRPS1 TSNARE1 TSPAN15 TSPAN9 TSTD2 TTC34 TTC7B TTLL12 TTYH3 TUBGCP3 TUSC1 TUSC3 TXNDC5 UBAC1 UBE2K UBE2V2 UCK2 UNC13D UNCX URAD USP17L7 USP3 UTS2R UVSSA VANGL2 VPS53 VPS54 VSNL1 VSX1 WHAMM WIPI1 WNT11 WNT3A WNT5B WSCD2 XPA YKT6 YPEL1 ZAP70 ZCCHC24 ZDHHC11 ZDHHC7 ZFAND3 ZFAND6 ZFP36L1 ZFP36L2 ZFP37 ZFTA ZHX2 ZHX3 ZMIZ1 ZMIZ2 ZMYND11 ZNF181 ZNF205 ZNF208 ZNF415 ZNF469 ZNF525 ZNF57 ZNF646 ZNF665 ZNF697 ZNF750 ZNF862 ZNG1E
Column: txd-8-e1394-s001.xls-Table_S2_Post_RvsR_DMC-Unnamed_7

Genes (101): ACOT7 ACTRT2 ADAP1 ADRM1 AGTR1 AIRIM AKAP1 ALOX5 AP1B1 ATP6V0C BCL2 BKGD C1orf159 C6orf52 CBFA2T3 CCZ1B CDKL4 CERS3 CFAP74 CHMP1A CNPY1 CYP2E1 CYRIA D2HGDH DNASE1 DYNC2I1 ETS2 FCGR2A FGFR2 GFI1 GOLGA6L4 GRAP2 GSTM5 GSX2 GTF3A HHLA2 HLA-B HOXA5 HSF2BP KRTAP29-1 LHX6 LIMD1 LSM3 MAB21L4 MAP2K3 MRGPRX1 MRPL28 MTSS1 MTUS1 MUC20 MYZAP NCR2 NLRP6 NXN OLIG2 OSTF1 PGGHG PHF21B PKDCC PKP3 PLXNC1 PM20D1 POLE PPP2R2D PROZ PRXL2B PTGR3 RAB31 RAB40C RAPGEF5 RASSF3 RFLNB RGMA RHOH RIBC2 RMI2 RNF126 SALL2 SELP SF3A3 SLC17A9 SLC45A4 STK32C TBCD TBX3 TFAP2B TIAM2 TSTD2 TUBGCP3 UCK2 UNC13D URAD YPEL1 ZFP36L1 ZFP37 ZMIZ2 ZNF208 ZNF665 ZNF750 ZNF888 ZNG1E
Column: txd-8-e1394-s001.xls-Table_S3_Post_RvsR_DMR-Unnamed_8

Genes (1049): A2ML1 AACS AADACL2 AAK1 ABCA4 ABHD12B ABLIM2 ABR ABTB3 ACBD7 ACKR1 ACOT7 ACSF3 ACSL1 ACTG1 ACTN4 ACTRT2 ADAMTS14 ADAMTS17 ADAMTS2 ADAMTS7 ADAMTS8 ADAMTSL2 ADAP1 ADGRA1 ADGRB1 ADGRF1 ADPRHL1 ADRA2C ADRB1 ADRM1 AFF1 AGAP1 AGAP3 AGO2 AGPAT3 AGPAT4 AGXT AHNAK2 AHSP AIRIM AKAP13 AKR1B15 AKR1C2 AKR1E2 AKT1 ALCAM ALG10 ALOX5AP ALPI ALPL ALPP ANK1 ANKRD33B ANKRD46 ANO1 ANPEP AP2A2 APBA2 APBB3 APCDD1 APCDD1L APMAP APRT AQP12A AQP4 AREG ARFGAP3 ARHGAP17 ARHGAP45 ARHGEF10 ARHGEF16 ARHGEF7 ARID5B ARK2N ARL8A ARRDC2 ARVCF ASAP2 ASB1 ASIC2 ASNS ATAD3B ATG10 ATP1A1 ATP5MJ ATP6V0A4 ATP6V1B2 ATP6V1C1 ATP8B3 ATP8B4 ATRAID ATXN2L AUH AXIN1 AXIN2 B4GALNT4 BANF2 BANP BCAR1 BCAT1 BCL2 BCL2A1 BECN2 BEGAIN BMPR2 BNIP5 BOC BOLL BPIFB6 BPTF BRD1 BRF1 BRSK2 BTNL3 C10orf90 C11orf91 C12orf56 C14orf180 C1QTNF12 C1QTNF8 C2CD4C C4orf50 C5 C7orf57 C8orf88 CABP7 CAMK1D CAMK2D CAMKK2 CAMSAP1 CAMTA1 CAMTA2 CAND1 CAPZB CARHSP1 CARTPT CASZ1 CATIP CATSPER4 CBFA2T3 CBY2 CCDC144A CCDC154 CCDC57 CCDC68 CCDC81 CCDC92 CCHCR1 CCNE1 CCR4 CCSER2 CCZ1B CD180 CD300LB CD70 CD83 CDC16 CDC42BPA CDCA7L CDCP1 CDK2AP1 CDRT15 CEACAM16 CEBPB CELA2A CELSR2 CENPA CENPM CEP164 CERS3 CFAP161 CFAP20 CFAP206 CFAP46 CFAP74 CFHR2 CGNL1 CH25H CHCHD4 CHDH CHLSN CHMP1A CHPF CHPT1 CHRAC1 CHRM4 CHRNE CHST11 CHST15 CHST2 CILP2 CLCA4 CLDN4 CLEC12B CLEC18B CLEC3B CLIC4 CLINT1 CNDP2 CNIH3 CNP CNPY1 CNTN2 CNTN5 CNTNAP5 COA5 COL23A1 COL26A1 COL4A1 COL5A2 COLEC11 COLGALT1 COLGALT2 COMMD6 COQ7 COQ8A COTL1 CPLX1 CPM CPT1A CRHR2 CRIM1 CROCC2 CRX CRYBG2 CRYL1 CSGALNACT1 CSMD1 CSNK1E CTBP1 CTBP2 CTCFL CTHRC1 CUEDC1 CUL4A CXCR5 CYB5D2 CYB5R3 CYP27A1 CYP27C1 CYP2D7 CYP2E1 CYP46A1 CYP51A1 CYRIA D2HGDH DAB1 DAB2IP DACT2 DAPL1 DDOST DDX47 DDX50 DECR2 DEFB131A DEFB136 DENND2B DENND3 DENND6B DGCR2 DHCR24 DHRS7B DIP2A DKK3 DLC1 DLG5 DMBT1 DNAH10 DNAJB6 DNAL1 DNALI1 DNMBP DOCK2 DOCK4 DOCK8 DPEP1 DPP7 DPYSL4 DRC9 DRD5 DSC1 DSG1 DUSP16 DUSP5 DYNC1LI1 DYNC2I1 DYNLT1 DYRK2 EDAR EDDM13 EDEM3 EDNRB EFCAB6 EFHB EFHD2 EFNA3 EFNB2 EIF3D EIF3G ELFN1 ELMO1 ELOVL5 EMP2 ENPEP ENPP6 EPAS1 EPS8L3 ERG ERICH1 ETNPPL ETS2 ETV5 EVA1B EYA2 F7 FADS3 FAH FAIM FAM107A FAM107B FAM120AOS FAM161A FAM167A FAM181B FAM184A FAM20C FAM222A FAM228B FAM3D FAM53A FAM8A1 FAT1 FBRSL1 FBXL14 FBXW4 FCER2 FCGR2A FCN1 FCRL5 FERMT3 FETUB FGF1 FGFR2 FGFRL1 FKBP1A FLCN FLT1 FLT4 FLYWCH1 FNBP1 FNDC3A FNIP2 FOXC1 FOXF1 FOXP1 FRAT1 FSCN1 FTCD FZD2 FZD4 GABRA5 GABRR2 GADD45B GAK GALNT9 GAS1 GCK GEMIN4 GGT1 GGT7 GGTLC2 GJA1 GLDN GLIS1 GLRX3 GLYATL3 GMPR GNA12 GOLGA6L4 GOLGA7 GP2 GP6 GPBP1 GPC1 GPR137B GPR153 GPR26 GPR35 GPR37L1 GPRC5B GPRIN1 GPSM1 GRAP2 GRB14 GRIN3A GRIP1 GRK1 GRM4 GSN GTF3A GTF3C5 GTPBP4 GUCA2B H2BC12L H2BC3 HAAO HAPLN1 HAPSTR1 HAVCR1 HBM HDAC4 HDHD3 HDHD5 HECW1 HEG1 HFE HHIPL2 HHLA2 HIC1 HIGD1B HIVEP3 HLA-A HLA-C HLA-DRB1 HLA-F HMGA2 HMX1 HOXB3 HRC HSPA12A HSPA4 HSPB7 HTR7 HTRA1 HUS1B ICE1 IDI1 IDUA IER2 IER5L IFI27 IFITM3 IFT54 IGSF11 IGSF9B IL12B IL21R IL2RA IL6 IL7R INF2 INHBA INPP5A IQSEC1 IRX1 IRX4 ISG20 ITGB1BP1 ITGB5 ITIH5 ITM2C ITPRIP JAK1 JAKMIP3 JARID2 JRK KCNA6 KCNG2 KCNJ6 KCNMA1 KCNMB3 KCTD12 KCTD16 KCTD7 KDM4B KHDRBS2 KIAA0408 KIF25 KIFC3 KLF15 KLF2 KLF4 KLF7 KLHL29 KNDC1 KNTC1 KRT71 KRTAP29-1 KRTAP5-5 KSR1 KY LAIR1 LAMA3 LAPTM4A LAPTM5 LCLAT1 LCN12 LCP2 LDLRAD3 LEMD3 LEP LGR6 LHB LHPP LHX2 LHX6 LIMCH1 LMX1B LPAR3 LPAR5 LPIN1 LRCH3 LRCOL1 LRFN5 LRIT2 LRP5 LRPAP1 LRRC20 LRRC27 LRRC30 LRRC32 LRRC43 LRRC4B LRRFIP1 LRRK1 LSM3 LSP1 LTBP1 LTBR LY6L LY75-CD302 LYPD2 LYZL1 LYZL4 MAB21L4 MAD1L1 MAEA MAFB MAMSTR MAP10 MAP1LC3B MAP2 MAP2K3 MAP4K4 MAPK1 MARK4 MASP2 MAST2 MATN2 MBP MCF2L MDGA1 MEIG1 MERTK MESP1 MFN2 MGMT MGST2 MIDN MIER2 MLLT1 MLX MLXIPL MMD MMEL1 MMP17 MMUT MN1 MOB2 MOB4 MOCS1 MPHOSPH6 MPO MPPED2 MRGPRD MRM3 MROH6 MRPL28 MRPS23 MSC MTDH MTF1 MTIF3 MTRFR MUC2 MUC20 MUC4 MXD3 MYLK MYO10 MYO5C MYOC MYOCD MYOF MYOM2 MYOM3 MYRF NAA40 NAA60 NABP1 NAGK NAPEPLD NAV1 NCALD NDST4 NDUFS6 NEIL3 NEK6 NEURL1B NFATC1 NFKBIA NIPA1 NKX6-2 NLRP3 NLRP5 NNMT NOD2 NOL4L NPAS1 NPHP4 NPRL3 NR1D1 NR1D2 NRARP NRP2 NSUN5 NT5DC3 NTF3 NTM NTN1 NUDT14 NUP210 NXN OBI1 OCA2 OLIG2 OR1B1 OR2A5 OR2B11 OSTF1 OTOP1 OTOS OXLD1 P3H2 PACS2 PADI2 PADI3 PALD1 PALM2AKAP2 PARVB PARVG PAX7 PCARE PCBP3 PCDH18 PCDHA1 PCDHA11 PCDHA3 PCDHA7 PCDHB12 PCDHB15 PCDHB9 PCDHGA11 PCDHGA12 PCDHGA3 PCSK5 PDCD6 PDE10A PDE11A PDE6G PDLIM4 PELI2 PEX10 PFKFB3 PFKP PGAM5 PGLYRP4 PHF14 PHTF2 PHYKPL PIK3CB PIK3CD PIK3R1 PITRM1 PIWIL1 PKDCC PKP1 PKP3 PKP4 PLCG2 PLCL1 PLCL2 PLD4 PLEC PLEKHA6 PLEKHG1 PLK5 PLXNA1 PLXNA2 PLXNC1 PMAIP1 PNPLA1 PNPLA3 POLE POLM PPFIBP2 PPIF PPIL2 PPP1R14C PPP1R16B PPP2R2D PPP2R5C PRAG1 PRICKLE1 PRKAR1B PRKCD PRKCQ PRKCZ PROKR2 PROZ PRR20G PRR5 PRRT1B PRSS22 PRXL2B PRXL2C PSD3 PSG1 PSG4 PSG5 PSORS1C1 PTBP1 PTBP3 PTGR3 PTH1R PTK2B PTP4A2 PTPN1 PTPRS PURB PXDC1 PXDN PYGB PYHIN1 QDPR QTGAL R3HCC1 RAB12 RABEP2 RAE1 RALGDS RAP1GAP RAPGEF5 RASA3 RASL10B RASL11A RASSF3 RASSF6 RBBP8NL RBFOX3 RBM19 RBMS3 RCBTB1 RECQL RGMA RGMB RGS12 RGS14 RHOU RIC3 RMI2 RNASE1 RNF126 RNF152 RNF20 RNF222 RNF223 RNF6 RPA1 RPL13 RPS27A RPS6KA2 RSL24D1 RTP5 RUFY4 RYR1 S1PR4 SACK1B SALL2 SALL3 SAMD11 SAMD3 SARDH SASH1 SBK2 SCAF11 SCAMP1 SCARB1 SCART1 SCML4 SCN5A SCNN1G SEC14L1 SELENOF SELP SERBP1 SERPINA10 SERPINE2 SFMBT1 SFSWAP SH3BP2 SH3GL1 SHANK3 SIGLEC10 SIGLEC8 SIRPA SIX2 SLA SLAIN2 SLC10A6 SLC12A7 SLC15A1 SLC15A4 SLC16A5 SLC1A1 SLC1A7 SLC22A23 SLC22A31 SLC25A51 SLC26A1 SLC26A3 SLC29A4 SLC2A1 SLC35A1 SLC36A3 SLC38A10 SLC43A2 SLC45A4 SLC4A4 SLC6A4 SLC7A14 SLC7A8 SLC9A3 SLCO3A1 SLCO4A1 SLURP1 SLURP2 SMAD2 SMAD7 SMAGP SMC2 SMIM18 SMOC1 SMOC2 SMURF1 SMYD2 SNX29 SNX9 SOCS1 SOD2 SORBS2 SOX13 SOX4 SPATA31C2 SPINT2 SPMIP3 SPON2 SPRN SRARP SRRM1 SRSF4 SSTR5 ST3GAL6 STARD13 STK24 STK3 STK32C STPG4 STT3B SULT1A2 SUN1 SUPT4H1 SURF6 SUSD6 SVOPL SYCE1L SYNJ2 SYNPO2 SYT1 SYT17 TAC4 TACC2 TAF1B TAFA5 TAGAP TAGLN2 TAPT1 TBATA TBC1D14 TBC1D2 TBCD TCERG1L TCF12 TCF4 TCF7L1 TCF7L2 TCIRG1 TDRD5 TEKTIP1 TENM3 TENM4 TERF1 TERT TET1 TEX19 TEX29 TEX51 TFF3 TGFB1I1 TGM2 THBS2 TIAL1 TLL2 TMEM132B TMEM132D TMEM141 TMEM151B TMEM158 TMEM175 TMEM229B TMEM270 TMEM273 TMEM41A TMEM44 TMEM52 TMEM72 TMEM80 TMEM87B TMPRSS11D TMPRSS13 TNK2 TNNI2 TNRC18 TOM1L2 TP73 TPK1 TPO TRAF1 TRAF3IP2 TRAK1 TRAPPC2L TRARG1 TREML4 TRH TRIML1 TRIO TRPM4 TSEN2 TSHZ1 TSN TSNARE1 TSPAN10 TSPAN15 TSPAN2 TSPAN8 TSSK1B TSSK2 TTC34 TTLL8 TTPA TTYH3 TUSC3 TXNDC5 UBAC1 UBE2G2 UBE2K UBE3C UCK2 UGT8 UNC93B1 UNCX UPF3A URAD URB2 USP17L7 USP2 USP3 USP6NL USP7 UST UTP25 UTS2B UTS2R UVSSA VASH1 VDR VGLL4 VIPR2 VWC2 WAC WARS2 WASF3 WDR45B WHAMM WIPI1 WNK2 WNT5B WNT7A WSCD2 WT1 XYLT1 YKT6 ZAP70 ZBTB38 ZC3H14 ZCCHC24 ZDHHC11 ZDHHC11B ZDHHC7 ZFAND6 ZFP36L1 ZFP36L2 ZFP37 ZHX2 ZMIZ1 ZMIZ2 ZMYND11 ZNF117 ZNF316 ZNF354B ZNF423 ZNF469 ZNF48 ZNF521 ZNF596 ZNF646 ZNF648 ZNF660-ZNF197 ZNF664-RFLNA ZNF665 ZNF681 ZNF69 ZNF695 ZNF727 ZNF750 ZNF808 ZSWIM9 ZZEF1
Column: txd-8-e1394-s001.xls-Table_S4__Pre_RvsR_DMC-Unnamed_7

Genes (118): ABTB3 ADGRA1 AP2A2 APCDD1 APCDD1L ARID5B B4GALNT4 BTBD3 CATSPER4 CCDC144A CCR4 CDC16 CFAP206 CFAP74 CHMP1A CHRNE CHST2 CILP2 COQ7 CRIM1 CYP2E1 DDOST ERICH1 FAM120AOS FAM20C FAM3D FAM8A1 FBRSL1 FCGR2A FGFR2 FTCD FZD2 GADD45B GLIS1 GLRX3 GOLGA6L4 GPBP1 GTF3A H2BC3 HAPSTR1 HHLA2 HLA-C HLA-F IFITM3 IL17REL KCTD16 LAPTM5 LCLAT1 LEMD3 LEP LHX2 LHX6 LRRC27 LRRC30 LSM3 LY75-CD302 MAB21L4 MAD1L1 MAP10 MAP2K3 MAPK9 MDGA1 MOB4 MPHOSPH6 MPO MSC MUC20 MYOC NPAS1 NXN OBI1 OCA2 OR2B11 PARVG PCDHA1 PCDHA3 PCDHA7 PCDHB12 PCDHB15 PCDHB8 PCDHB9 PCDHGA11 PCDHGA12 PDCD6 PDE6G PKP3 PMAIP1 POMT1 PPP1R16B PROZ PRXL2C PTBP3 PURB PYGB RASSF3 RBMS3 RGS14 SALL2 SELP SLC17A9 SLC1A1 SLC35A1 SVOPL TAGLN2 TBC1D14 TCF7L2 TGFB1I1 TMEM151B TMEM175 TMPRSS13 UCK2 UGT8 VIPR2 VWC2 ZBTB38 ZMIZ2 ZNF665 ZNF681
Column: txd-8-e1394-s001.xls-Table_S5_Pre_RvsR_DMR-Unnamed_8

Paper: PMC9575761
